Paper: PMC5711998
Source: Rummagene, which extracts columns of genes from supplementary tables. Genes are given as human symbols even where the study used another organism, and not in the table's order.

Column: mmc2.docx-0-Symbol
Caption: Bo-786 CM identified a total of 634 proteins, including 95 (15%) that were secreted (**Supplemental Table S2**)  Table S2Extracellular Proteins in Bo-786-O RCC CM
Genes (94): COL6A1, IGFBP1, CXCL5, CSF1, PSAP, CFI, FAM3C, VCAN, TFPI, ADAMTS1, SERPINE2, CRTAP, VTN, CANT1, DKK3, PRSS23, IGFBP7, SERPINH1, CFB, BTD, GPI, LAMB1, ADM, CHID1, INHBA, LAMC1, LAMC2, ECM1, CXCL1, CST3, SLC39A10, ANGPTL4, GRN, NTNG1, SERPINA1, SPP1, LOXL2, LCN2, IFT25, CP, SPOCK1, FBN1, HDGF, C3, SEMA3E, NPC2, IGFBP6, TIMP1, TGFBI, TWSG1, COL6A2, VEGFA, EVC2, COL6A3, NID2, ATRN, FSTL1, COL7A1, MIF, CYRIB, STC2, FN1, NAMPT, PTX3, TIMP2, ALB, LOX, RELN, HTRA1, FUCA2, LGALS1, IGFBP3, STC1, PROS1, LTF, SLIT1, SPARC, CD70, TGFB2, WDR1, MMP2, CHRDL1, IL6, CCN1, SEMA3C, HSPG2, BGN, PCSK5, NAXE, THBS1, CTHRC1, CCN4, PCOLCE2, SERPINE1
